Gene lists read by software from the paper's tables and supplementary files (Rummagene). Names were converted to human gene symbols, whatever the organism studied; row order is not kept.

Genes (353): ACHE ADAM12 ADAM9 ADAMDEC1 ADAMTS13 ADAMTSL4 ADCYAP1 ADM AGRN AGT ALCAM AMBP ANG ANGPT1 ANGPT2 ANGPTL4 ANGPTL6 ANOS1 ANXA2 APOE APOH ARSA BGN BMP2 BMP7 BMP8B BPIFB2 BTG2 C1QA C1QBP C1QTNF5 C3 C5 CAMP CCL1 CCL11 CCL13 CCL15 CCL17 CCL18 CCL19 CCL2 CCL20 CCL22 CCL23 CCL24 CCL25 CCL28 CCL3 CCL4 CCL4L1 CCL5 CCL7 CCL8 CFD CFP CHGA CHI3L1 CLCF1 CLEC11A CLU CMA1 COL8A1 CORT CP CPA4 CRH CRYAB CSF1 CSF2 CSF3 CST3 CTSA CTSB CTSC CTSD CTSE CTSF CTSG CTSH CTSK CTSL CX3CL1 CXCL1 CXCL10 CXCL11 CXCL12 CXCL14 CXCL16 CXCL17 CXCL2 CXCL3 CXCL5 CXCL8 CXCL9 CYTL1 DAND5 DCN DEAF1 DEFA1 DEFA4 DEFA5 DEFA6 DEFB1 DEFB108B DEFB119 DEFB4A DMBT1 DSCAM ECM1 EDN1 EDN3 EGFL7 ENG ENPP2 EPO EREG FAM3C FCAR FGF10 FGF2 FGF7 FGL2 FLRT2 FMOD FN1 FST FSTL1 FTL GAL GDF7 GHRL GNAS GNLY GPC2 GRN GUSB GZMB GZMH GZMK HBEGF HDGF HLA-G HMGB1 HSPG2 HTRA1 ICOS IFNA1 IFNB1 IFNG IFNL1 IFNL2 IFNL3 IGFBP2 IGFBP3 IGFBP5 IGFBP6 IGFBP7 IL10 IL11 IL12B IL13 IL15 IL16 IL17A IL17C IL17D IL17F IL18 IL18BP IL1A IL1B IL1RAP IL1RN IL2 IL22 IL24 IL25 IL27 IL3 IL31 IL32 IL37 IL4 IL40 IL5 IL6 IL6ST IL7 IL9 INHA INHBA INSL6 ISG15 KIRREL3 KITLG KLK1 KLK2 KLK3 KLK4 KLK5 KLK6 KLK7 KLK8 KLK9 KNG1 LAIR2 LAMA5 LAMB1 LAMC1 LCN2 LECT2 LEP LGALS1 LHB LIF LRG1 LTA LTBP3 LTBP4 LTF LUM LY96 LYZ MDK METRNL MFGE8 MIA MIF MMP1 MMP13 MMP17 MMP19 MMP2 MMP25 MMP3 MMP8 MMP9 MST1 NAMPT NGF NINJ1 NMB NPPA NPTX2 NPY NRG1 NRG4 NRP1 NRP2 NTF3 NTF4 NTN3 NTS NUCB2 OSM PAPPA2 PDCD6IP PDGFA PDGFB PDGFC PDGFD PDYN PF4 PGF PLAT PLAU PLK3 POMC POSTN PRELP PRF1 PRG2 PSAP PTX3 PYY REN RENBP RNASE3 RSPO3 RTN4RL2 S100A13 S100A4 SAA1 SCG3 SCG5 SCGB1D2 SCGB2A2 SDC4 SEMA3A SERPINA1 SERPINA3 SERPINB1 SERPINB2 SERPINE1 SERPINF1 SERPING1 SFRP1 SFRP2 SIGLEC1 SIGLEC10 SIGLEC6 SLPI SPARC SPINT1 SPON1 SPON2 SPP1 SRGN SST TAC1 TF TFF1 TFF2 TFPI TGFA TGFB1 TGFB2 THBS1 TIA1 TIMD4 TIMP1 TIMP2 TIMP3 TIMP4 TNC TNF TNFAIP2 TNFAIP6 TNFRSF25 TNFSF13 TNFSF13B TNFSF14 TPSAB1 TREM1 TRIM25 TSLP TWSG1 TXN UCN UCN2 VASH2 VEGFA VEGFB VEGFC VEGFD VGF WFDC2 WNT11 WNT2 WNT2B XCL1 XCL2
Column: 210_2023_2545_MOESM1_ESM.xlsx-Tabelle1-Unnamed_1
Caption: (XLSX 51 kb)

Paper: PMC10567897
